Source: Rummagene, which extracts columns of genes from supplementary tables. Genes are given as human symbols even where the study used another organism, and not in the table's order.

Genes (11): IL10, BIRC5, CCL28, CCNA1, MYBL2, ASF1B, SACK1D, WNT7B, MKI67, AURKB, TPX2
Column: ijms-26-05347.nxml-Table_2-Gene

Paper: PMC12154562
